Source: Rummagene, which extracts columns of genes from supplementary tables. Genes are given as human symbols even where the study used another organism, and not in the table's order.

Genes (63): A2M, ACY3, AGR2, ANXA2, APOC1, APOE, ARL4C, ASGR2, B2M, C1QB, CCL22, CD14, CD207, CHCHD2, CHD7, CRABP2, CST3, CTSD, DUSP8, FABP7, FBLN1, FCER1A, FCGBP, FSCN1, GAL, GLO1, H1-3, HDAC9, ID4, IL4I1, IL7R, INSIG1, IRAK3, KCTD8, LAMP3, LIN28A, MMP9, MS4A6A, NCF1, NEUROD1, NIBAN1, NR6A1, NTS, PCDH9, PGA5, PRPH, PRTG, PSMC4, PTGS2, PUS7L, RGS10, S100A10, S100B, SERPINB9, SVIP, SYNE2, SYNGR2, SYT4, TMSB4X, TPM1, TREM2, VIM, ZBTB20
Column: 41467_2023_42819_MOESM4_ESM.xlsx-Supplementary_Data_21-Supplementary_Data_21
Caption: Human brain sections (25 μm) (a) and cultured iMGs (b) were immunostained for IBA**1**  Supplementary Data 1-24

Genes (12): ACY3, APOE, ASGR2, CCL22, CD207, CHCHD2, CTSD, FCER1A, FCGBP, GLO1, PSMC4, PUS7L
Column: 41467_2023_42819_MOESM4_ESM.xlsx-Supplementary_Data_22-Supplementary_Data_22
Caption: Human brain sections (25 μm) (a) and cultured iMGs (b) were immunostained for IBA**1**  Supplementary Data 1-24

Genes (107): ANP32B, ANP32E, APOE, ATP1B1, BIRC5, CADM1, CCNB1, CCND1, CDK4, CENPF, CENPV, CKS1B, CKS2, CNN2, COL2A1, DCX, DEK, DLK1, EDIL3, EEF1D, EIF5A, ENO1, FABP7, FBL, FGFBP3, GRIA2, GSTP1, H2AZ1, H4C3, HELLS, HMGA1, HMGB2, HMGN2, HMGN3, HNRNPA1, HNRNPM, ID3, IGFBP2, LHX9, LIN28A, LIX1, MAD2L1, MAP2, MCM3, MGST1, MKI67, NASP, NCAM1, NEFM, NEUROD1, NME4, NPM1, NR2F1, NTS, NUSAP1, ONECUT2, ONECUT3, PAICS, PCDH17, PCDH9, PCLAF, PCSK1, PEG10, PRDX6, PRTG, PTTG1, RAN, RANBP1, RPL23A, RPL27A, RPL30, RPL41, RPL7, RPLP0, RPLP1, RPS18, RPS19, RPS2, RPS23, RPS27A, RPS3, RPS3A, RPS6, RPS7, RPSA, RUNX1T1, SFRP1, SFRP2, SIVA1, SLC17A6, SNRPB, SOX2, SOX4, SST, SYT4, TAC1, TAGLN, TOP2A, TPM2, TTYH1, TUBA1B, TUBA1C, TYMS, UBE2C, VGF, VIM, ZFP36L1
Column: 41467_2023_42819_MOESM4_ESM.xlsx-Supplementary_Data_23-Supplementary_Data_23
Caption: Human brain sections (25 μm) (a) and cultured iMGs (b) were immunostained for IBA**1**  Supplementary Data 1-24

Paper: PMC10684891
